Paper: PMC11350274
Source: Rummagene, which extracts columns of genes from supplementary tables. Genes are given as human symbols even where the study used another organism, and not in the table's order.

Column: JEX2-3-e70002-s001.docx-0-Primary_Antibody
Genes (7): CD81 FOXG1 HSPA8 PAX6 SOX2 TBR1 TSG101

Column: JEX2-3-e70002-s001.docx-3-Protein_matched_genes
Genes (10): API5 ARG1 CAT CCAR1 CCAR2 ILF2 ILF3 ROS1 TGFBI TNFRSF10B
